Paper: PMC7813132
Source: Rummagene, which extracts columns of genes from supplementary tables. Genes are given as human symbols even where the study used another organism, and not in the table's order.

Column: sb0c00466_si_002.xlsx-Figure_3-Unnamed_1
Caption: sb0c00466_si_002.xlsx
Genes (6): CGA, GAA, GGCT, QPCT, TGM2, TSHZ1

Column: sb0c00466_si_002.xlsx-Figure_3-Unnamed_8
Caption: sb0c00466_si_002.xlsx
Genes (5): AGA, GAA, GCA, MPG, PCYT1A

Column: sb0c00466_si_002.xlsx-Figure_4-Unnamed_0
Caption: sb0c00466_si_002.xlsx
Genes (11): ACKR2, BAG6, C2, C7, CENPX, F2, F5, F7, F9, SEMA4D, UBA7

Column: sb0c00466_si_002.xlsx-Figure_4-Unnamed_1
Caption: sb0c00466_si_002.xlsx
Genes (10): AGA, CGA, GAA, GCA, GGCT, MPG, PCYT1A, QPCT, TGM2, TSHZ1
